Paper: PMC12243259
Source: Rummagene, which extracts columns of genes from supplementary tables. Genes are given as human symbols even where the study used another organism, and not in the table's order.

Column: 12957_2025_3922_MOESM2_ESM.xls-Sheet1-Table_S2_Differentially_expressed_proteins_after_UBC9_knockdown
Genes (121): ACBD7 ACSL1 ADIRF AHSG ALAS1 ALDH1A1 ANKRD11 ANKS6 ANXA1 APOA2 APOH AQP3 ASS1 ATAD3A ATAD3B ATF2 ATP10A ATP5MC1 AUNIP CBL CCDC175 CD44 CD55 CDC42EP5 CFTR CHAF1A CISD1 CLK2 CORO1A COX18 CST1 CTSE DAP DDIT3 DHRS2 DMBT1 DPYSL3 DUT DVL3 DYNLT3 EPHX2 ERO1B ESAM FAT1 FGD6 FSTL3 GASK1B GDA GFPT2 GNA14 GPRC5A GSDMB H1-3 HERPUD1 HMOX1 HSP90B1 IFITM3 ING1 INSIG2 IRF9 LCT LGALS4 MARK4 MB21D2 MCF2L MMP1 MPRIP MS4A14 MUC13 MYH13 MYO15B NOD1 NOSTRIN NUDT4B OAT OCIAD2 OR5AC2 ORMDL3 OTULINL PDK2 PIKFYVE PIP5K1B PLA2G2A PLA2G4A PLGRKT PLPP3 POF1B POLR3F PRDM10 PRKCZ PRR15L PRR9 PTGS2 QTRT1 RBM3 RGN RNF4 RPP30 S100A2 S100A4 SLC1A3 SOX2 SREK1IP1 ST6GALNAC3 STAT1 TARBP1 TK2 TM4SF5 TMED7 TMEM94 TOMM40L TOP1MT TP53I11 TP53I3 TRIM38 VN1R5 VSNL1 VTN ZCCHC17 ZFAND5 ZSWIM6
